Paper: PMC9063329 (part 2 of 5)
Gene lists read by software from the paper's tables and supplementary files (Rummagene). Names were converted to human gene symbols, whatever the organism studied; row order is not kept.

Column: 12864_2022_8525_MOESM3_ESM.xlsx-D14VSE12-Unnamed_19
Caption: for RNA sequencing after rRNA-depletion and RNase R treatment. For RNA-seq, a total of 1,**3**  Additional file 3: Table S3. The differentially expressed circRNAs
Genes (1359): MTPN, OTUD7B, CREBBP, PDGFC, CDKAL1, IARS1, XKR6, DLGAP2, LHX1, ITPR1, PRR5, SRBD1, NUCLEOLIN, DNTTIP2, FBN2, RRM1, POLR1A, LARGE1, SGCD, GBE1, AGTPBP1, CARD19, DOT1L, WASF2, PITPNB, TMTC1, FAM13B, UVRAG, TNFRSF1A, ENOX2, DACH2, CHID1, NHLRC3, MKLN1, GOLGB1, PHF20, PLEKHG4, CLASP2, SORCS1, RHOA, PCNX1, GPATCH2, FBXO32, SBNO2, MTBP, RAVER2, ACSS3, SERBP1, KCTD5, MCM3, TNRC18, SLC27A6, SFMBT2, DEPTOR, TRAPPC9, PTAR1, FUBP1, LOXL2, STK24, SESTD1, NCKAP1, GDE1, DCBLD2, TMEM201, DENND5B, INTS13, DGKI, DYM, PKHD1, AMOT, OBSL1, RSPO2, AHCTF1, EPC1, PWWP2B, MARCHF5, SNX3, CLOCK, RIPK2, FBXL17, TMCC1, PARVB, SETD2, RNF122, GRTP1, TNNT3, RALGPS2, KATNAL1, DPH6, CELSR1, SCAPER, MOXD1, CAB39L, NALCN, PLA2G7, GATAD2A, PHLPP2, AKAP6, MINDY3, PDLIM7, RSU1, ZNF276, TBC1D23, WDPCP, KAT6B, NR2C1, ZNF362, SAMD11, FMN2, UTRN, RNGTT, MAP3K5, PXYLP1, PPFIBP1, PTPRD, DIP2C, ATM, TBC1D22A, ARMC9, GOLGA4, RNPS1, ACVR2A, ZFPM2, GADD45A, ZNF462, BMP2K, TTLL5, SERINC5, DOCK11, KMT2E, SMAP1, BRF1, ERCC6, GALNT1, CHD4, REXO1, DENND5A, RBKS, DOCK1, MIPOL1, CDC42BPA, SELENOS, NCBP1, SENP2, DMAP1, DGCR2, MED23, AP2M1, NRXN1, AAGAB, EBF1, WDR7, ADCY5, PLXNC1, FARS2, CD2AP, ZZZ3, NCOA5, LCLAT1, SGCG, MEF2A, ATF2, HLCS, SPRED2, TBCE, THADA, MIB1, ROCK2, CRPPA, FGD6, ASXL2, FOXP2, SMARCC1, RSBN1, NME7, ILRUN, HOMER1, ACVR2B, PSMC3, ADCY9, ZDHHC15, RARB, ARMC8, HBS1L, TLL1, EGFL6, SCRIB, PTPRK, QRICH1, AFAP1L2, FHOD3, AQR, PKP4, ERBB3, COG5, MKNK2, DCN, STK39, PTPRG, NOTCH1, ANTXR1, PALLD, JADE3, MTMR4, B3GLCT, DCUN1D1, MEGF10, VCL, RSRC1, IL1RAPL1, KDM4C, GDPD4, NSD1, ABI3BP, LEMD3, BLTP2, LAMA2, FILIP1, SLC12A4, TOP2A, CDIN1, CTDSPL2, PTPRE, CHM, EXOC2, STARD3, REV3L, CAP2, MAPRE1, COG6, CEP57, SMARCD3, LIMCH1, SOX5, BRWD3, ITGB5, MACF1, FAM53A, RYR3, LYN, UBAC2, SH3PXD2A, PPP1R16B, ATG14, PAPPA, FGFR3, SLC66A2, RFX3, ROBO1, ACSL3, NCK2, LMO7, ATF6, TBC1D5, DAB2IP, MON2, URB1, RRN3, PTGES3, TAX1BP1, ST6GAL2, GARRE1, XRCC4, MPP7, FHIP2A, STK4, GALNT7, PBX3, AFAP1, ZNF704, TUSC3, MAP4K3, MAEA, SLC23A2, JAZF1, SPICE1, CHCHD7, FEZ1, CERS6, GLI2, KIRREL3, DNAJC1, BRINP1, NBEAL2, RBMS3, SREBF2, CAPZB, TGFBR3, SPSB1, TUBGCP2, FKBP8, INTS1, CKB, SRGAP1, ABHD12, LRP5, SDHB, EVL, MYO1B, NIBAN1, ITGA9, SEPTIN8, RASAL2, MDGA2, RBFOX1, FANCM, GPC1, FRAS1, HERPUD2, SEMA6A, CERK, ABHD2, GIGYF2, TKT, CDC42, GALNT13, PHLPP1, ACACA, HABP4, HDAC4, SMC6, PPHLN1, ARID2, BMPR1A, CHCHD6, MCU, KLHL15, USP13, EIF2B3, EDC4, GRM7, HYCC2, FBN1, SLC12A7, MIDN, SLC26A11, MEF2C, GNAS, PTPRT, LRP6, HAPSTR1, ARHGAP12, GALNT18, MMUT, ARHGEF26, GLI3, CDK19, SBF2, NR2C2, GRAMD1B, ARMH3, IREB2, TSPAN9, LMBRD1, PLS3, PLEKHM1, USP34, TUBGCP6, ZW10, PPP4R1, POC1B, MAST4, LRP12, ARHGAP10, VMP1, JADE2, KIAA1217, NAB1, FSTL1, MRAS, MOGAT1, RC3H1, HTRA1, EXOC4, ZNF592, DCAF6, BIN1, BZW2, LDB2, LAMP1, STS, CARMIL1, MYO16, ZFHX3, ADGB, CCDC171, GXYLT1, MGRN1, PKM, ANK2, ING4, ARB2A, ARVCF, FAM169A, CCSER2, ZDHHC7, TTI2, POLA1, MPDZ, YTHDF3, MAP2K1, FAM135A, MELK, UHRF1, ZDHHC3, VPS50, GRB10, NCOA1, CRK, ECHDC1, SEC24D, RAB2A, TLK2, COBL, FBXW11, DCUN1D4, SULF2, SNX10, FANCD2, TMTC2, C2CD5, SLIT3, TUBGCP3, NF2, MYO9A, ATPAF1, ADGRA1, TRAPPC11, RFTN1, PNISR, FGD3, MAMLD1, SPOCK3, OSTM1, NUTF2, ABCA1, NAPRT, RPL7A, HSPD1, MAPK1, GAB1, SPATS2L, SPPL2A, AGO2, WNK2, DENND4C, NOX4, TNNI1, AIFM1, HNRNPA2B1, RIMBP2, PARD3, MLLT10, ARHGAP26, DCX, PAG1, MNAT1, FGD5, PDIA5, ERBB4, MTSS1, NFYC, LMF1, DUSP7, REPS1, ZNF385B, SLCO5A1, CEP85L, PPFIBP2, EFL1, SNX4, BCKDHB, DHX15, PDPR, MPZL1, RPTOR, RB1CC1, DHX30, SH3RF1, RGL1, GRIN2A, FSTL4, CTNNBL1, ETV1, NPRL3, SMYD1, VWA8, GALNT9, NPAS3, PKN2, C2CD2L, FTO, ADAMTS9, KDM2B, SASH1, LRPPRC, WAC, ZNF827, SLC12A2, PANK1, PRKAR1A, DGKD, TNFAIP6, ALDH1L2, KPNA1, PIAS1, RAB3GAP2, CDK13, IDE, ZBTB46, ZNF516, STAG1, HIBADH, TULP4, AKR1B1, JAG2, DOCK4, LPCAT1, CTNND2, NCOR2, PPCDC, ARHGEF10L, TNRC6A, ST8SIA4, ANK3, SLC2A13, FAT3, ATP11B, MBNL1, PLEKHM3, RPL32, DGKH, ARRDC4, PRRG1, TIA1, TRPC1, CDKL5, PPP3CB, TTC28, CHSY1, NARS2, DENND1B, MDGA1, RABGAP1, PHIP, TBC1D8, KIF26A, P4HA2, BLTP3A, IRF2, ZBTB7A, IQGAP1, SULT4A1, IGFBP3, GLG1, GABRB2, ADAMTS17, EFR3A, MTA1, ABHD17B, RNF217, EZH1, G3BP1, NOC2L, PARD3B, PWP1, CDC14A, ATE1, SVEP1, NOVA1, PTPRA, FCHSD2, MSH3, RTN4, VPS13D, PCNT, SH3RF3, ADCY2, PGM5, E4F1, ATRN, UBFD1, INTS8, TSPAN5, ATP1B3, DERA, SEPTIN11, TSPEAR, VPS8, NHS, TSPAN14, SCUBE2, PRDM16, ARHGAP5, FOXK2, CEP128, IQSEC1, HECTD1, MCC, EPAS1, R3HDM1, EPHA3, OXSR1, RFC1, RPS6KA5, GTF2IRD1, ATRNL1, OFD1, ILF2, ASAP2, TTC7B, POC1A, PLXNA2, SLC4A4, GPHN, TNKS, PRKD1, SP3, WDR43, DLGAP4, TATDN3, KLHL29, HDIP1, PLPPR5, COQ6, LUC7L2, HERC2, TENT2, SH3KBP1, KIF1B, THSD4, TCF20, AGPAT3, INPP5A, ALDH1A2, EPN2, NBAS, B4GALT4, SYNCRIP, A2ML1, RSBN1L, SPPL2B, LRRC58, NFAT5, USP15, MARCHF6, ATG7, SOX6, GLCCI1, DIS3L2, ZFYVE9, SSBP2, RYR2, ALG6, UBE3D, CNOT1, SLC22A16, TYRO3, AATF, NARF, EPB41L4A, FOXN3, ARHGEF7, EPHB2, GOLM2, ITPR3, SUFU, PHKB, SLC6A6, CCNY, FBXW5, SRFBP1, DNAJB12, ABCA3, FAF1, UGCG, IPMK, SVIL, KHDRBS3, MMP24, TENM3, QTMAN, DCLRE1C, AP1G1, POLR2B, OSBPL8, COMMD1, MCM3AP, NR6A1, MCTP2, PKDCC, RASA3, PTPRM, REV1, INPP4A, CHEK1, CPQ, EPB41, SNX24, AKAP1, EXT1, ST8SIA2, TCEA2, SUGCT, RNF216, NEK6, BCR, TAF3, STAU2, EPB41L2, UXS1, FOXN2, PHF3, SBF1, ATXN10, MRRF, DCLK2, AP2B1, ARL15, EDC3, MYO6, PGBD5, GADL1, ATP2A2, XPO4, FAM168A, EEFSEC, PHF10, CRIM1, MFF, GPRC5B, SEC31A, CSNK1G1, MAPKAP1, MMP16, TRPS1, RNF130, RPAP1, CNTNAP5, SUPT5H, UBE2D1, PDZD8, STT3B, PPP4R3A, SLMAP, CTDP1, EYA4, SPEN, GORASP2, GRIP2, EPB41L1, PSPC1, LMBR1, SMAD2, THRA, ATG5, BNC2, DOCK9, PDS5B, CCDC61, AGO4, RAPGEF2, RIF1, MFSD6, COL14A1, PNPLA7, YPEL2, BTBD6, EFNB2, INSC, NT5DC2, PIP4P2, PHF14, RELCH, NCAPH, MBOAT2, SLC39A11, UBA3, NFASC, NUP98, SNTB1, EZH2, CDK10, ASXL3, FANCB, NAALADL2, ARMH1, AGBL1, RBM20, TCF12, ZNF292, PRIMA1, RRAGD, BCL2L13, CLIP2, ADAM12, CDC73, FGFR1, POLD3, NDFIP2, MICU3, CCDC91, SEPTIN9, JAK2, NFIB, TNPO3, ATP6V1C1, NF1, CTBP1, MED13L, STARD3NL, MVB12B, SLC49A4, MALT1, CDH7, NECTIN3, USP28, NUP85, RGS20, NT5DC1, FBH1, POU2F1, NLN, APBA1, PCGF5, NEGR1, BRD10, RALGAPB, IFNGR1, ZNF618, EIF4G2, MICU1, MNT, TRIO, TAOK1, TTC7A, SESN1, PUM2, RAD23B, TPM3, MSANTD2, RTRAF, AMBRA1, AVL9, NAXD, SUPT20H, NEMF, RREB1, CLCN4, RAB31, ARL3, FBXW4, TMEM132C, SLC9A7, TEAD1, SYT17, MRPL3, EIPR1, UBR5, NRP2, TLK1, PARG, MAP7D1, HSPG2, RUNX1T1, NAV3, ARID5B, RFX2, DMD, XYLT1, DCAF5, DGKB, MYO1D, FNDC3B, GGNBP2, RPL22L1, IST1, WDR48, CLASP1, TET1, AMOTL1, KLHL5, VLDLR, RASA2, SLCO4A1, DLG1, ASTN2, MTM1, ADGRB1, ERICH1, INTS4, DPYD, MAP4K5, SHPRH, ANKRD44, NOTCH2, SORCS2, CACUL1, QTGAL, MAP2K4, PLOD2, RBMS1, CHN1, TNRC6C, PLCL1, FLNB, YAP1, EYA2, NFATC2, LTBP1, PDGFD, FOXP1, NR2F2, EFNB1, THSD7B, SUPT3H, SKAP2, ADAMTS19, BTRC, MAPK15, HECA, ATP10D, PTPRS, EHMT1, HMBOX1, MED12L, CTNNA1, PI4KB, ERO1A, HMGXB3, FER, ACADSB, ZDHHC13, NRG1, RPL3, FOLH1, NR2F1, ERI3, PPP2R3A, ZDHHC14, ARID1B, SEPSECS, DISC1, LTBP2, RARS2, CHRNG, ERP44, PLXNA4, PUM1, BANP, GSTK1, EPHA7, AFF4, SMARCA2, ENOX1, PDE5A, PDSS2, ESRRG, RIMS1, INTS7, GDPD5, CASK, SLC10A7, BRCA2, TNFRSF19, RPL26, FBLN1, CPEB3, ILKAP, GPN2, NEK7, SAMD4A, RALBP1, PRKAR1B, ST7, ARHGAP21, CDC123, CACNA2D3, YWHAE, SPTLC2, SLC36A4, UBP1, NAV2, COP1, RCOR3, SLC16A10, USP6NL, GALNT17, LCORL, DAGLA, IGDCC3, LANCL2, SNX13, TMEM245, AP1S2, PREX2, SLC25A3, STXBP5, NR3C1, NUBPL, ADGRL3, TMEM214, NPTN, TRAK1, GSK3B, WNK1, GALNS, ARSB, AP2A2, PEPD, ST3GAL3, ZNF423, PRKCE, ELAVL4, SOBP, POLR2E, MTIF2, GPD2, UST, SLCO3A1, UNC45B, RABL6, ENTREP2, ULK1, PIBF1, CHD2, YBX1, FGFR2, KRR1, TENT4A, LRRC75A, MTMR9, TTBK1, PIEZO1, DENND1A, JOSD1, GXYLT2, C2CD3, ITGA6, CYFIP1, MED12, MARCHF7, MTHFD1L, ERC1, GALNT16, URB2, DDHD1, NRBP1, FMNL2, NKAIN4, PPIB, VCAN, FKBP5, APBB2, KIF23, SWAP70, MAN2A1, AUH, BRAF, TBC1D14, EBF3, SDK1, DACH1, EYA1, PDZRN3, CABIN1, VPS35L, ADAMTSL3, RBM33, HYCC1, SCAP, RIC1, NHSL1, ZNF512B, PODXL2, MBOAT1, PLXNA1, STK3, CTNNA3, CELF2, IGF2BP3, ADD3, EXOC6B, PHACTR2, TTC39C, CADM1, INVS, SMAP2, AGPS, MPPED1, USP24, MTX2, SPG7, ST6GALNAC3, ELP3, PAN3, B4GALNT3, HDAC2, SPG11, GLIS1, METRNL, MMAA, ADAMTS20, LCOR, SLC9A9, DROSHA, DOCK10, WDR37, TXNDC5, UVSSA, KIAA0232, CHD7, JPT1, ADGRL2, HPCAL1, P3H2, HSPA12A, PLEKHA5, TAPT1, UTP20, MARK1, STX18, GTPBP6, PHLDB2, CASP6, TGFBR2, ABCC5, VPS11, RBFOX2, EPHA5, VILL, GPATCH1, BCAS3, REL, TPST1, ANKRD13C, COL3A1, BMPR1B, KIRREL1, CROT, AFTPH, MICU2, LSAMP, UBR4, CDC5L, WAPL, MYO7A, FGF12, TRAF4, RNF111, TANGO2, SEMA5B, FREM2, APP, CCNB2, SEC24C, FAR2, KIF26B, PLEKHA7, MAP3K13, WRNIP1, PSD3, HDAC9, ATP2B2, GCH1, ZNF236, MAML3, TASP1, PRDM11, TCP1, CREB5, ETS1, SAMTOR, FGFRL1, AP3M2, PCDH19, HIVEP3, LONP2, VAC14, NR3C2, ENG, FGF18, TOMM34, AKT3, AFF1, ZC3H3, RBM6, STRADA, UNC13B, GUCY1A2, SLIT2, FRMPD4, PRIM2, TTLL11, RAPGEF1, PTBP2, NCAM1, VPS13A, STK16, DENND2A, ASB7, AP5M1, ITSN2, FBXO11, SENP6, PPM1H, COPA, CDON, LRIG1, EBF2, STK11, STXBP5L, FASTKD4, RHOBTB1, NSD2, POLDIP3, ARPP21, SLC7A6, LAPTM4B, KANSL1, CDCA3, CEP170, ECE1, SPRED1, STX8, PPP3CA, EIF3L, RABGAP1L, ANKIB1, PEX14, TMEM63A, HERC4, NEO1, BABAM2, PPP2R3B, CCND1, CALN1, DSCAML1, MYCBP2, RPS4X, MOB1B, PTK2, GPALPP1, LRRC28, PM20D2, TMEM161B, NISCH, MLLT1, PPM1A, PTGFRN, TRA2B, ADARB1, COL15A1, PIP5K1B, TEX14, INPP4B, TOMM70, ARID1A, NBR1, RECK, FLVCR2, GREB1L, FAM171A1, NIN, GBF1, SIK3, SETBP1, ADGRA3, ATAD2B, EXOC5, RNF220, CACNA2D1, COL5A1, UBE2D2, EPHB6, ORC5, TNPO1, GAS2, NOL10, DMRT1, OIT3, SUCO, TAB2, EPB41L3, RPH3AL, OGFOD3, TRRAP, PDGFA, DDX10, TNS3, GCN1, ZHX3, UBE2G1, CSE1L, MYOM3, TCIRG1, STIM2, AGO1, TPP2, SUCLG2, SPR, BTAF1, EEA1, MCTP1, GMPR, MAPK8, ROR1, MPRIP, BTBD9, SPC25, SLX4IP, ANKRD12, AP3B1, PPM1B, LCMT2, CACNA2D2, CFAP70, CPSF6, HECW1, PXDNL, ECRG4, MEMO1, DST, BACE2, COL20A1, ARHGEF10, TJP1, RNF8, IKZF2, LPAR1, VEGFC, SNTG2, NTRK3, ARNT2, HMCN1, TUB, PTEN, CUL2, PRRC1, ESR1, KLHL13, CPEB2, MINDY4, RNF13, MAD2L1, FAM185A, TP63, ERBIN, TMOD3, PBX1, ALG12, SMG6, PRKCD, PPP1R13B, PTPRF, FBXL4, USP7, RB1, CNOT4

Column: 12864_2022_8525_MOESM3_ESM.xlsx-D14VSE17-Unnamed_19
Caption: for RNA sequencing after rRNA-depletion and RNase R treatment. For RNA-seq, a total of 1,**3**  Additional file 3: Table S3. The differentially expressed circRNAs
Genes (1512): MCTP2, RAI14, FAM76B, MAP3K13, ADPRHL1, ITSN1, MYO7A, STK39, ZNF462, SETD3, TMEM181, MON2, SEPSECS, MARK1, FBXW5, KAT6B, SESTD1, DGKB, TMEM94, ARHGAP5, RGS20, MIPEP, ATP11B, TRPS1, NCOA1, PLEKHM3, GLG1, PTGFRN, RAPGEF1, PARD3B, NR3C2, SCRIB, ADCY5, SNTB1, ARHGEF26, CHD2, EDC3, NOTCH2, RREB1, ADGRA1, RTRAF, AMBRA1, MARCHF7, STK16, ATP1B3, DOCK1, MYOM3, DCBLD2, SLCO5A1, DENND5B, SLC25A3, CYRIB, ETV1, COL15A1, ORC5, P3H2, RPL26, LDB2, HSPG2, NBEAL2, FOXP1, RASA3, SESN1, PLCXD1, LPCAT1, ENOX2, SLC6A6, PIGQ, INVS, MCC, ZNF704, SHPRH, NF1, BIRC6, CNOT4, LPP, RASAL2, ARID5B, ZNF423, MSH3, CABIN1, TCF12, EPN2, SPPL3, MMP24, ZNF516, NOTCH1, ETFA, RUNX1T1, ARNT2, IFNGR1, BABAM2, BIN1, ENTREP2, CTDSPL2, TBC1D5, SH3KBP1, PDE5A, TAF3, LRIG3, TINAG, ZHX3, GABRB2, URB1, GUCY1A2, RABGAP1L, ADARB1, ATRNL1, RAF1, RPS6KA5, COL14A1, DDX10, SLC10A7, EXT1, PTPRT, PHLDB1, PLXNA2, MAN2A1, WWOX, ANK2, GBE1, DST, TMCC1, CADPS2, TBC1D23, SIK3, NIN, TASOR, CLASP2, CTPS2, CYP39A1, GCH1, TIPARP, ADCY2, CTNND2, TEAD4, FAM169A, CDK19, PWP1, GNAI2, ATG5, FGGY, SVEP1, SLC4A7, RNF13, STARD3, B4GALT4, GATAD2A, MAP7D1, PDLIM7, HERPUD2, FAM13B, CERS6, RAB2A, SEMA6A, PFKFB2, PTEN, COP1, SEPTIN11, TNKS, SOBP, PPFIBP2, JAKMIP1, PRKD3, INTS1, EIF2B3, SLC22A16, GAPDH, SLC12A4, ABHD12, SIK2, YTHDF3, LEMD3, TCIRG1, FBXL17, ITGB5, PAM, CDC73, USP15, MAPKAPK3, ITGA9, HDAC9, CDC123, NHSL1, WRNIP1, SMYD1, AP3B1, MAP2K4, SMARCC1, GLI3, STK11, WWP1, SLC66A2, PTPRE, ANO1, CHEK1, FDFT1, RALGAPB, MPPED1, TTC28, PLEKHG4, BEND5, MTMR9, PDGFD, MBNL3, CSE1L, EFNB1, DGKH, NDUFA10, ZFAT, CHODL, TRAF4, ATRN, MPZL1, PGM5, SPARC, AMPD3, RBFOX1, WNK1, ERC1, COL19A1, NFATC1, RIPK2, CTNNBL1, SFMBT2, MICU1, LRP5, UBFD1, PPM1H, SRGAP1, ERP44, XPR1, BTAF1, ZDHHC3, GXYLT1, KLHL13, TMTC1, SORT1, STAG1, RB1, MAP2K1, ELP3, TPST1, MADD, NUBPL, STT3B, CCNB2, CBLB, PLEKHM1, NSMAF, HHAT, PNPLA7, MAPK8, CPEB4, DLG5, DISC1, DTWD2, DENND1B, PALLD, XRCC4, PHF20, ABI3BP, ITPR3, INTS7, NSD1, SPICE1, TBC1D8, SENP2, FBXW7, WDR70, ZNF608, EXOC2, WWC2, SDHB, GLIS1, MINDY3, FSD1L, STIM1, GXYLT2, HERC4, RBM6, PPP1R16B, MCAM, STXBP5, REEP3, STAU1, NCKAP1, TAOK1, TBC1D14, CDKL5, PLA2G4A, TTLL5, PPP2R2C, LMBR1, TNPO3, CLIP4, AKAP1, MAPK1, NKD1, GDE1, UBP1, NAXD, VPS13D, RNGTT, MMUT, DPY19L4, FTO, GRM7, HBS1L, STK4, FER, SLC23A2, DIP2C, TEX10, ACSS3, SLC22A23, GOLGA4, ASAP2, KANSL1, ACACA, SNX13, AFF4, RNF220, TUBGCP6, TGFBRAP1, NOX4, CHID1, RFTN1, WDR48, LRRC28, COQ6, CHCHD7, UST, PBX1, POLD3, PTPRF, RNF38, ECRG4, FBN1, AP3S2, PPP4R1, CARMIL1, ITSN2, SULT4A1, PTPRD, SEMA6D, SPG11, PCNT, CDCA3, MLIP, INTS4, ZNF827, PCDH17, KIF26A, TSLIG2, PLCD3, SDC2, B3GLCT, CEP85L, MTPN, BCL2L13, XPO6, GLYR1, APPBP2, OXSR1, CDH7, AP2M1, CHPT1, PRKD1, DENND3, AEBP2, MYCBP2, RNF130, MAP3K20, IRF2, MALT1, SLCO3A1, PRKAG2, GAB1, LOXL2, DOCK10, AP1G1, RSPO3, PPCDC, NAV2, SNX10, GOLM2, RPAP1, USP6NL, DIS3L2, TESK2, STX18, EBF3, ADAM19, ABHD17B, MTA1, UBE2K, MRAS, ELMO1, UNC13B, CUEDC1, ERI3, SH3PXD2A, APBB2, EPHA5, ADAMTS5, CUL2, RB1CC1, MTMR3, TLK2, HPS3, ADGRL2, CEP128, MAP4K3, AGO4, TRA2A, DGKI, LCMT2, SNTG1, ME3, PKN2, ZDHHC15, PARD3, RORA, RAP1GDS1, UGCG, GTF2H1, NPAS3, PHIP, CCND2, EPHB1, KREMEN1, IGFBP3, PKD1, ARHGAP10, PTK2, HECW1, FBN2, WDR43, CCDC6, EPC1, NOVA1, SPPL2A, TRA2B, GRB10, TMEM266, SELENOS, TTBK1, KDM4C, RAD23B, ZDHHC14, KIF1B, TSPAN14, GALNT2, PRRG1, BRAF, FSTL4, SLC12A9, SMARCB1, TASP1, ADNP, LMBRD1, NHS, MTBP, DEPTOR, CEP85, ANKRD44, STRN, BTBD6, DPP6, TTC7A, CDK13, INPP5B, MYO18B, ATXN10, SH2D4B, FAM13A, CDYL2, COL20A1, AGTPBP1, BTBD9, EXOC5, EBF2, CREBBP, APP, ARHGAP28, INPP4A, CDC5L, MOB2, COQ8A, TSPAN5, CARD19, RIMS1, KRR1, UBE2D1, FBH1, DTX2, OIT3, PODXL2, MNS1, XPO1, WNK2, TNFRSF19, USP34, HSPA12A, MAP4K4, RPTOR, LDAH, AQR, ERBB3, PREX2, PLCB4, STK24, LUZP2, EFR3A, RYK, EP300, SIPA1L2, CYFIP1, TOMM70, SIM2, NRBP1, PPIB, POC1B, NAV3, TOMM34, JOSD1, LCLAT1, MEF2C, FRY, SETBP1, PPP2R3A, ARL15, CEP57, HYCC2, GPATCH2, NPTX2, CDH13, XKR6, TNS1, SPTLC2, REPS1, CCSER2, POLR2E, MYO1B, CD2AP, LRRC58, MTCL2, SLMAP, SBNO2, SPEN, ENPP1, RINT1, STXBP5L, LCOR, FRMD4B, C2CD5, EYA4, KPNA1, SLC25A21, TMEM209, ERBIN, NPHP3, COG6, PSMC3, CNNM2, DCAF6, NCOR2, ALKBH8, GATB, FANCD2, SORCS2, ASPH, ADAMTS17, DUSP7, LAMP2, R3HDM1, COBL, TRPC1, FBXO32, NRP1, RECK, MARCHF6, NBAS, RPH3AL, DENND5A, BRF1, TUBGCP2, ABCC8, DNAJC1, ARID4B, SUGCT, LAMP1, COG3, RNF111, GBF1, FAM120A, NPRL3, NME7, RELCH, SSBP2, PCNX1, FAM53A, CCDC91, MGAT4A, CTNNA3, PLXNA1, YAP1, AMOT, IFNGR2, MAP4K5, CLIP2, SLC9A9, ZNF385D, CHM, UTRN, ARID1A, PRRC1, RSPO2, ELOVL5, TRAK2, TANGO2, DENND1A, PKHD1, MED27, DCUN1D4, OBSL1, ARHGEF7, ARSB, HTRA1, MIB1, COBLL1, ARID1B, TEX14, SEC31A, FMN2, IL1RAPL1, NR3C1, NARS2, APPL1, PRKCD, NSD2, TRRAP, PDGFC, MIPOL1, TSPAN9, FILIP1, MBNL1, TRIM36, ZDHHC20, PLOD2, ANK3, EIF3L, NF2, SMARCD3, CCDC50, UPF2, GYG1, QRICH1, MANF, EVL, FLNB, FOLH1, CHD7, CERT1, PCDH19, PCCB, ADAM17, MAPK15, RAE1, PDSS2, ESRRB, SPSB1, MYOM1, EPB41L3, ADAMTS20, FMNL2, NCAM1, FBXO11, SAMD4A, RXRA, DCX, TRAK1, AHCTF1, USP7, SH3RF1, ADAMTSL3, SUCLG2, ARHGAP21, LANCL2, NR2C2, PEPD, PPP1R21, PHACTR2, FNBP1L, CDIN1, PPP3CB, SMAP1, LONP2, MAML3, SNX25, SLC4A4, KATNIP, WDR11, ARHGAP26, GPD2, SLCO4A1, SEC24C, MAPKAP1, CLDND1, AKT3, LUC7L2, NIBAN1, ECHDC1, DLGAP4, RPL7A, TMEM201, ITGA11, ZNF385B, LMO7, COPA, SRBD1, MVB12B, STX8, ASCC3, QTMAN, RBMS1, RPL3, DENND4C, GRIP2, AGPAT3, C2CD3, ERCC6, DLGAP2, SEPTIN9, BCAS3, ADAMTS9, CPEB3, GADL1, SOS2, SOX5, POGLUT2, RSU1, GALNT1, PPP1R13B, EPB41, SLC9A7, CDKAL1, PTBP2, FREM2, CREB5, USP25, KATNBL1, LAMA2, MSRB3, PXDNL, SPR, CDK17, ZFPM2, MARCHF5, TAB2, NUP98, IGF1R, MNAT1, PGM2L1, ENOX1, LARP4B, SERINC5, THRA, LITAF, HMBOX1, KIZ, FANCB, PTPRM, ADGRL3, FDX1, CAPZB, ADAM12, ABTB3, NR2F2, PHKB, PTBP1, ADAM33, GAN, FARP1, TULP4, IKZF2, CCDC61, KMT2E, CNOT1, GREB1L, MNT, GALNT10, SUPT5H, COL5A1, OSBPL8, STS, ZNF618, PAPPA, MPRIP, PPP6R2, SP3, KIRREL3, HIBADH, DOCK11, JADE2, FBXW4, CPQ, EIPR1, NISCH, ABCA1, EPB41L2, PKM, FGD5, STK40, SPG7, LPAR1, NADK, PLCL1, TNNT3, RNF217, NEGR1, RALGAPA1, INTS9, KCNQ5, RIPOR1, NCOA5, OGFOD3, UBR5, PIKFYVE, MAP3K4, ZNF362, SPRED2, ST7, ZNF536, MLLT10, ZSWIM8, TNFRSF1A, ADCY8, INTS13, QKI, STK3, PLXNC1, WDR37, POLDIP3, PHTF2, HDAC4, SUCO, KDM3B, DCAF5, POT1, PRKCE, PPM1B, GALNT17, RAPGEF3, ANTXR1, DAPP1, BRINP1, BEND7, MED12L, ARHGEF10L, GALNS, FGF18, RSBN1, C6orf62, IDE, LARGE1, GMPR, GLCCI1, RHOA, PDS5B, SMG6, ARRDC4, RABGAP1, ADK, POPDC1, GPX3, ARNT, CEP170, ERO1A, VPS50, SAMD11, UBA3, VPS11, ZNF236, RARB, MAD1L1, NKAIN4, NBR1, TP63, DOCK4, AASS, DTNA, CREM, HMGXB3, LYN, RIC1, FAM168A, GPHN, KCNN2, CTNNA1, RASA2, FKBP4, SYT17, HMCN1, PKDCC, SETD2, BRD1, IQSEC1, CASK, ZNF592, RIF1, ANKRD17, REV3L, UVRAG, SERBP1, EGF, GAS2, COG5, POLR3E, EFCC1, PI4KA, SNX24, PRR5, ELF2, TNNI1, RAB31, ST3GAL3, GPRC5B, SLC45A4, MRPL3, NLN, AP5M1, PRIM2, JPT1, CEP350, ITGA3, GRAMD2B, ALDH1A2, ADAMTS19, PPM1A, FARS2, DHX30, KHDC4, TPPP, GAK, EEA1, MYO16, EEF1A1, HTR4, MFSD6, GSTK1, ACVR2A, MECOM, EPHA3, AKAP6, DPH6, A2ML1, CCNY, GDPD5, NCK2, MIDN, FOXK2, WDPCP, LCORL, OSBP2, CRCP, DERA, SDK1, ZBTB7A, C2CD2L, ST8SIA4, MEGF10, GADD45A, JAZF1, RARS2, ABCB7, SGCG, RBM33, FHOD3, PARG, NUCLEOLIN, POU2F1, KCNQ1, RRAGD, ENG, FGFR2, MOB1B, NOL10, POLA1, CLOCK, ILF2, CSNK2A2, SUPT3H, ROR1, CTTNBP2NL, ARMC8, NAMPT, FGFR3, SPTB, HOMER1, PPP3CA, ZBTB44, EPHB2, MEF2A, MICU3, CADM1, PTPRA, ANKRD12, SENP6, SLC12A2, ASXL2, WAPL, LARS2, MAST2, VWA8, MED13, RBFOX2, CHRNG, PCMT1, NOC2L, FKBP5, GOLGB1, SLIT2, DMRT1, CFAP70, MKLN1, ADCY9, ALG12, GPSM1, ANKRD13C, KHDRBS3, CDC42, FANCM, SOX6, CHSY1, RGL1, MKNK2, BANP, PUM1, APBA1, GALNT16, GPALPP1, ALDH1L2, EGFL6, FNDC3B, HABP4, UFL1, ARVCF, MED24, ANKFY1, PRKAR1B, TMTC2, ITPK1, UBAC2, ULK1, TBC1D4, RCOR3, CFAP61, EBF1, ROCK2, PKP4, AP1S2, NUTF2, DCN, PDZD8, FOXN3, SDK2, PLEKHA7, BTRC, BCAT1, SHOC2, MYO1D, MLLT3, PTPN21, TMEM255A, UNC45B, AFF1, FAM171A1, ABCC5, SERPINH1, NUP85, CELF2, SCUBE2, CDC42BPA, PEAK1, MTIF2, KLHDC2, GATM, ZBTB46, MAN1A1, HERC1, ZC3H3, ANKIB1, UXS1, ARHGEF10, SNX4, GRTP1, RAB3GAP2, ZNF292, PRKCQ, SPAG9, ERBB4, CASP6, CCDC171, NAPRT, TENT4A, PUM2, CTBP1, CELF1, FGD3, GLI2, CIB2, CELSR1, GPATCH8, DSCAML1, KDM2B, KLHL3, TPR, POC1A, LNPK, NPTN, MTM1, RFX3, KIRREL1, DAB2IP, AMOTL1, MBOAT2, PDE10A, INPP5A, ADD3, SAXO6, YWHAE, OFD1, EPB41L1, ETS1, MACF1, TTC39C, FAM185A, PDE4D, AGO1, LRCH1, HECA, ST6GALNAC3, KLHL29, FAT3, PDIA5, UTP20, IGF2BP3, BMS1, GALNT18, ST6GAL2, ATF6, MAPRE1, CAP2, NEK7, MAEA, HDAC2, GIGYF2, PLEKHA5, SBF2, FOXK1, SCAMP1, DPYD, EIF4G2, PSME4, HECTD1, LRP6, MTSS1, LRPPRC, CAMTA1, PIK3C2A, EXOC4, NEK6, SCAP, TBCE, ADGRB1, SEC24D, NR2F1, SLC49A4, PIAS1, MELK, PSMD3, STAU2, INPP4B, RPL6, NNT, ACTN2, MED12, PHF14, ARID2, VAC14, SEMA3B, ITPR1, PTPRS, MPDZ, SLC39A11, MAP3K5, ABI2, IFT38, NADK2, PAN3, PHLPP1, ZNHIT6, BMPR1B, TCP1, TNRC18, MAMLD1, RPL22L1, FCHSD2, ITGB8, NID2, LSAMP, TMEM214, FAR2, B4GALNT3, LTBP1, LAPTM4B, MYL1, SLC25A5, LOXHD1, LHX1, TMEM131L, QTGAL, MCM3, GARNL3, DYM, NFIB, KIAA1217, CAB39L, WWP2, DHX15, RSRC1, JAK2, CUL1, ABCD4, CERK, RFC5, MYO18A, PLPP1, MYO5A, ZNF512B, TPP2, RALB, TWSG1, TRAPPC9, DOT1L, ECE1, MAMDC2, POLR1E, KIF23, RCAN2, IARS1, SORCS1, AKR1B1, DGCR2, VPS13A, BMP2K, PDGFA, MMP16, MMAA, KCNC2, VMP1, ZFHX3, CACHD1, REL, CACUL1, FBXW11, JAG2, PTPRG, PPFIBP1, FBXL4, TIA1, RIMBP2, ADNP2, ARB2A, VPS13C, AGBL1, CHCHD6, EIF4E, RALGPS2, SLC16A10, MTMR4, YBX1, SLC7A6, AGRN, TNRC6A, RLF, ATM, TEAD1, KITLG, AGPS, SKAP2, SLC35B3, INTS8, JADE1, DENND2C, TET1, NELFCD, MBD5, EXOC6B, CWF19L2, PHF3, SLC44A1, KLHL5, MYO9A, EDC4, TAOK3, DMD, PPP1R12A, ARMH3, TOX, PHLDB2, VPS8, PACS2, REXO1, SCAPER, SUPT20H, MYBPC1, ACVR2B, PARD6G, AATF, MYO9B, VCL, ERICH1, AUH, CLEC19A, ARHGAP12, BCLAF1, SELENOI, NECTIN3, RSBN1L, LTBP2, CPSF6, TOPBP1, ACTA1, RBKS, RNF150, LYST, ANKRD13A, KCTD5, ACTR8, PRKAR1A, C2CD2, DSTYK, RBMS3, EPB41L4A, NTRK2, ATP2B2, EPHB6, TENM3, EPAS1, MED13L, HCFC2, MINDY4, YWHAQ, PTAR1, TLL1, GALNT7, HMGB3, PLPPR5, GNAS, WRAP73, AFAP1, OSBPL5, CDC14A, ANKS1A, MPPED2, SUFU, VEGFC, JADE3, TMEM245, CACNA2D1, SNTG2, NTRK3, RAB30, PIEZO1, MRRF, EYA1, IQGAP1, PPHLN1, RRN3, FLVCR2, FKBP8, AFTPH, UBE2D2, TNRC6C, PGBD5, MDGA1, ZFAND5, ESR1, PPP4R3A, SLC2A13, KLHL15, CTIF, SAMTOR, ESRRG, OTUD7B, ROBO1, ROS1, SLC4A11, TJP1, TNS3, MLXIP, DACH1, PACRG, ABCA3, PCGF5, ATP10D, EZH1, TKT, URB2, TNPO1, SREBF2, ADGRA3, VPS35L, ARPP21, CRPPA, ATF2, CHN1, UBE2G1, TMEM132C, YPEL2, NRG1, PRDM11, DCLRE1C, NDFIP2, SASH1, PWWP2B, SGCD, NRP2, FAF1, USP13, RHOBTB1, E4F1, PARVB, TIGAR, DOCK9, NHLRC3, NFATC2, GAMT, PLXNA4, MTHFD1L, RAPGEF5, NCKIPSD, ZZZ3, AGPAT4, STIM2, RBM20, EYA2, KL, MOSPD2, CLASP1, NRXN1, CRHR2, CRIM1, MARCHF8, ASPSCR1, PIBF1, DMTF1, MCTP1, RCBTB1, PEX14, SULF1, BCR, CTDP1, PDZRN3, TBCK, CSNK1A1, MPP7, FOXP2, SEMA5A, LAMC1, AMACR, XYLT1, PIP5K1B, USP24, SEMA3D, PRDM16, CREB3L2, FGF12, TLK1, FRAS1, TRIO, MYOM2, FGFRL1, CACNA1C, UBE3D, BCKDHB, SLC36A4, NAALADL2, INSC, ATP5F1C, ATRX, FUBP1, MYBPC3, ARL3, HHIP, MBOAT1, THSD7B, MAD2L1, VLDLR, DACH2, LIMCH1, ASXL3, VAT1L, EFL1, NEO1, ANGPT2, TTLL7, TAX1BP1, SBF1
